Paper: PMC7999894
Source: Rummagene, which extracts columns of genes from supplementary tables. Genes are given as human symbols even where the study used another organism, and not in the table's order.

Column: jcm-10-01167.nxml--Neurological_Injury_Level
Caption: study, limiting mobility and thus potentially affecting study outcomes. Demographic information is presented in **Table 1**  DemographicsC4C5C2C3C7T11C1C6
Genes (7): C2, C3, C4A, C5, C6, C7, CD2
